Source: Rummagene, which extracts columns of genes from supplementary tables. Genes are given as human symbols even where the study used another organism, and not in the table's order.

Genes (311): NDUFA3 ZNF438 ARL10 SSRP1 A1BG SNX8 PLK1 ABCA3 PRPF8 ACAP2 GALR1 ENPP2 TRIP10 TBX5 CHI3L2 NDUFS5 DNAJB13 EVA1C CRAMP1 VGF CA3 ZNF287 NPR3 JPH3 ZNF177 ZNF551 DDR1 TBATA TCF15 MAP3K5 CASKIN2 CEBPD PUM3 CELF6 DIRAS3 KLF2 GLO1 LGALS1 RASSF4 LARP6 SYNE1 SMARCAD1 DOCK9 NHLRC1 PRKG1 TNFSF13B SNX9 SEC31A CCDC185 NHERF2 ACY1 LZTFL1 SDC2 P2RX6 MGAT5 ELAC2 RAPGEF1 SLCO3A1 PPP1R16B TFAP2E CIB2 AIG1 CCNF SMIM19 GABRA4 PDLIM5 LAMA3 ZBTB16 DAW1 FAM241B WFS1 TUBB2B KHDRBS2 DEFB127 NDUFA13 MBNL1 BAZ2A BNC1 PATE1 RASSF5 SFMBT1 ARSG DDAH2 GJD4 CHAF1B CHST3 NR2F2 TMEM263 MYBPC3 SLC14A1 BIK UNC79 FBXO28 KDM3A LTK MCAM PPP1R17 FXN FMC1 GALC NAT10 ARHGEF25 SCGN TNP1 CCDC78 CENPF EDARADD DPP8 NOX4 TEX264 IL36RN CCR10 STX10 PPP1R12C HMG20B ZNF597 PGLYRP2 XIRP1 ARHGEF18 CCL7 LHCGR MN1 RPL31 AFF1 SPG11 MRPS21 CD164 QNG1 BIRC2 RXRA CATSPERG PDGFB MGP ALOX12 IL6ST CYP2E1 IPO8 CCL27 ZNF70 GOLM2 CEMIP TMEM121B RFC3 HOXB8 NDST3 OR5V1 ABTB1 HOXB4 ALDH3B1 ABHD14A CXCL16 CLOCK CBX7 CXADR UROS VPS18 DGKI COLEC10 KCTD18 GRWD1 PDK4 TANGO2 LGI3 PPP1R14A BCO1 HSD17B14 PITPNM3 BASP1 BBS5 ASTE1 B3GALT6 FAM3C CD274 CYFIP1 KRT20 MUC17 GLB1 SPATA18 PDE4C NT5DC3 ESYT3 ATPAF1 ITGA2B CCDC198 DOLPP1 GLI2 DKK3 ST3GAL4 CLEC3B PRKAA2 AKT3 MPI CDCA2 RSPRY1 CAPZB CDH1 MIB1 KCNC2 GRIA2 SFRP1 SLC36A2 LTBP3 ZBTB5 NEU2 USP10 PAWR CEP41 E2F2 EIF3M FZD9 PRKG2 THUMPD3 GPR25 HRC TNFRSF13C GRIN2C YPEL1 GAP43 GPR68 TXNDC15 C8G CD79A RIPPLY3 SOAT1 UCKL1 P3H1 TJP1 GPR15LG ZMYND8 MRPL38 SNRPB2 DCHS1 NAE1 SGCE NCAN SLC22A13 DNAAF1 LYPD5 ZHX1 COL8A2 STRA6 GNAS MAPKAP1 NTSR2 CFAP20 POMC C9orf85 PTGER2 PAPOLG ZNF219 FGF18 ANXA9 PDCD6IP REEP1 HTRA2 CLCN2 ACOX1 SELP PRDM12 ADHFE1 NRDE2 PLK2 HCRTR1 PTPRK FAM50B ERG FOXE3 CRADD SCAP SLC66A2 KLF14 KPNA1 RHBDD1 LAG3 ACOT11 UBE2V1 CSPG5 SLC28A2 LOXL2 DST ALKBH3 ACCS NCAPD3 NLRP8 SCD5 OSBPL10 TMEM234 CSNK1D C6orf15 TOM1L1 RBPMS DNASE2 TBC1D23 SEC61G FEM1C TIMM17A KLK13 MYOZ1 KRT33B HR ELP6 TLCD4 EPHX2 TIPARP NAXE DEPDC1 PIPOX MLLT6 KCNC4 FES RPS6KL1
Column: gb-2013-14-10-r115-S23.csv--Symbol; gb-2013-14-10-r115-S3.csv--Unnamed_16
Caption: tutorial can be found in Additional file 20 (which requires Additional files 21, 22, **23**)  Additional file 23Coefficient values of the age predictor. This comma-delimited text file (.csv file) is needed for the R software tutorial. This file is very similar to Additional file 3 but rows appear in a different order  Click here for file

Paper: PMC4015143
